Source: Rummagene, which extracts columns of genes from supplementary tables. Genes are given as human symbols even where the study used another organism, and not in the table's order.

Genes (6): ALDOA, GAPDH, IL6, LDHA, PKM, TXLNA
Column: jir-17-10027.nxml-Table_1-Gene_Symbol

Paper: PMC11615101
